Paper: PMC13539360
Source: Rummagene, which extracts columns of genes from supplementary tables. Genes are given as human symbols even where the study used another organism, and not in the table's order.

Column: ERC-26-0088_supplementary_table_2a.pdf-0-Upregulated_Genes
Genes (5): CD74, CIITA, LAT2, LTB, EBF1
